Source: Rummagene, which extracts columns of genes from supplementary tables. Genes are given as human symbols even where the study used another organism, and not in the table's order.

Genes (6): C2 C3 C4A C5 C6 C7
Column: v1.xml-Table_1-Lowest_Level

Paper: PMC13607043
